Paper: PMC11923393
Source: Rummagene, which extracts columns of genes from supplementary tables. Genes are given as human symbols even where the study used another organism, and not in the table's order.

Column: ALZ-21-e70048.nxml-TABLE_1-Category
Genes (8): USP14 TRAF6 USP11 USP10 USP13 USP2 CUL5 SYVN1

Column: ALZ-21-e70048.nxml-TABLE_2-Protein_name
Genes (5): CCDC50 OPTN CCT2 TAX1BP1 NBR1
